Paper: PMC11226493
Source: Rummagene, which extracts columns of genes from supplementary tables. Genes are given as human symbols even where the study used another organism, and not in the table's order.

Column: 10565_2024_9877_MOESM5_ESM.docx-0-Gene
Genes (5): MMP9, NFATC1, GFAP, GAPDH, CTSK
